Paper: PMC4395207
Source: Rummagene, which extracts columns of genes from supplementary tables. Genes are given as human symbols even where the study used another organism, and not in the table's order.

Column: pone.0122986.s017.xlsx-Sheet1-BAL_Glrx1
Caption: of Glrx1 in the lung tissue were significantly correlated only with TGF-β1 (Table 3, **S8 Table**)  Correlations of cytokines/chemokines and Glrx1 per time point in the BALF and lung tissues of mice after OVA challenge.Correlations were assessed by Pearson’s correlation coefficient.(XLSX)  Click here for additional data file
Genes (6): CCL11 IL13 IL4 CCL5 CALCA IL6
